Gene lists read by software from the paper's tables and supplementary files (Rummagene). Names were converted to human gene symbols, whatever the organism studied; row order is not kept.

Genes (5): PXN, BDKRB2, CALCR, C1QC, ATP2B4
Column: fgene-10-00726.nxml--Downregulated
Caption: dimension (see Methods) allow us to rank gene importance per tissue considering case/control status. **Table 1**  Most upregulated and downregulated genes from the brain nucleusCTRENSG00000230850.3ATP2B4BDKRB2C1QCPXN

Paper: PMC6735530
